Paper: PMC6651059
Source: Rummagene, which extracts columns of genes from supplementary tables. Genes are given as human symbols even where the study used another organism, and not in the table's order.

Column: ijms-20-03257.nxml--Item
Caption: and transporters was similar between the two study groups (Figure 1). As presented in **Table 2**  mRNA transcripts for drug metabolizing enzymes and transporters in duodenal biopsy homogenates from non-T2D participants and patients with T2DDrug Metabolizing EnzymesCES-1CES-2CYP1A1CYP2B6CYP2C8CYP2C9CYP2C19CYP2D6CYP2E1CYP2J2CYP3A4CYP3A5Drug TransportersABCB1ABCG2OATP2B1
Genes (13): ABCG2, CYP2E1, CYP2C9, CYP3A5, SLCO2B1, ABCB1, CYP2C19, CYP2B6, CYP2J2, CYP2C8, CYP2D6, CYP3A4, CYP1A1
